Paper: PMC10299306
Source: Rummagene, which extracts columns of genes from supplementary tables. Genes are given as human symbols even where the study used another organism, and not in the table's order.

Column: jcm-12-03963.pdf-1-Unnamed_0
Genes (10): ADGRG6, CHRNA3, HLA-G, IL18, IL2RB, IL36R, NOS1, NPNT, NPSR1, VDR
